Paper: PMC11824576
Source: Rummagene, which extracts columns of genes from supplementary tables. Genes are given as human symbols even where the study used another organism, and not in the table's order.

Column: crc-24-0368.nxml-Table_2-Unnamed_0; crc-24-0368_supplementary_data_suppst1-st8.docx-0-
Genes (14): APC, BMPR1A, CDH1, CHEK2, EPCAM, MLH1, MSH2, MSH6, MUTYH, PMS2, PTEN, SMAD4, STK11, TP53
